Source: Rummagene, which extracts columns of genes from supplementary tables. Genes are given as human symbols even where the study used another organism, and not in the table's order.

Genes (1340): GMPS, LTF, CYSLTR1, RAP1GAP, GNMT, SDHD, ABCC8, ANXA3, PDE2A, LDHA, HTR1F, HAL, IDO1, IGFBP3, CDK15, CHAT, CDIPT, TNFRSF1B, ADAM33, TACR1, ADCY1, SELE, SCNN1A, CYP2A7, CSK, ESR1, S100A13, MTAP, FABP7, SPTLC1, PFN2, SRC, NPR2, AMY2A, CYP4A11, GPX8, KCNA1, MS4A2, ALK, ITGB4, REG1A, ADORA1, HSPA8, FKBP4, ADH1C, TREM1, FOLR2, CTSL, SPARC, ECI1, PRDX2, NDUFC2, TGM7, RDH13, PTGER4, FCGR3A, DOT1L, LIAS, AMBP, IFNGR1, RFK, CDK5, RHOA, PTGER3, SLC1A3, RTN4R, GATM, TFPI, HTR7, FGF1, LGSN, ASNS, ITGB2, ARF6, KYNU, RBP4, HSD17B1, SLC25A15, PARK7, GNRHR, SLC16A7, PRLR, KNG1, ACE2, ERGIC2, CHRNA4, NMNAT1, KYAT3, MAPK1, NDUFV1, BTK, NFKB1, PANK1, OTC, GRID1, ABCC3, MMP25, GRIN2A, VAMP2, TLR2, NAE1, TAS1R3, TBCA, LRP1, GOT1, THBD, P4HTM, CTSS, ABL1, PCSK1, GCLM, HSD17B10, RNASE4, SLC6A4, ACSL1, CKB, UROD, PDE4B, LGALS2, PPIF, MTTP, VAMP1, TGM3, AMY1B, HBA2, CHRNA9, MAP2K7, PLOD3, P2RY12, GLP2R, HSPA1A, RETSAT, PPARA, PTH1R, TNNC1, SLC25A22, POLA1, TGM1, CYGB, KLK6, GADL1, GATB, HPGD, C5, MET, ALDH7A1, SLC12A5, CYTH2, NEIL1, SNAP25, ADH1B, ABCC1, NMNAT3, MAP2K1, HYAL2, RBP3, JAK2, CDK6, NOS1, OAZ1, UBE2K, CEPT1, GOT2, AXIN1, HADHA, DNMT1, PPP1CC, GSTA2, NAGLU, CMA1, PTGIS, IL1R2, HTR3A, FTCD, ESRRG, OXTR, NDUFS8, SLC7A1, ITGA2B, SLC46A1, HMOX2, AMD1, NR0B1, GRM1, CARTPT, OGFOD1, GC, CDO1, FDPS, KIF5B, CHD1, SERPINE1, ANXA1, RXRG, ALPG, RAB11A, TUBA3C, SPR, HRH2, CRABP2, WARS1, SYTL4, IMPDH1, DCPS, BDH1, ANTXR2, NDUFA8, ADRA1D, CD40LG, CTPS1, PCK1, SLC29A1, APOA2, CAST, NDUFS1, CYSLTR2, TMLHE, CAMLG, PRNP, SUCLG2, DDAH2, CYP2C8, HIF1AN, SERPINA1, ESD, CFTR, ERI1, DPP4, HSD17B11, NDUFS7, HTR1B, FGA, CCKAR, THRA, REN, NR1H4, NARS2, SLC7A4, SLC1A1, LRP2, FARSA, IL6R, CYB5R3, PHYKPL, SLC25A18, NME2, P3H3, IDH3A, MMUT, ALOX5, LDHB, NDUFA7, PREP, RARG, AMPD1, DHPS, CDK4, PADI3, COL6A1, PTGDR, LMAN1, ACADS, HSD11B2, KCNMB2, PTPN1, GCGR, GLRX, SAR1B, HARS1, TPO, STAT1, EDNRB, SLC5A7, MAPK3, P3H1, FGF4, HCK, ALDH2, DGKA, NARS1, GLUD1, PSMD1, CHIT1, AVPR1A, PPP5C, NRP1, PLA2G10, ACY3, PYCR3, XRCC4, PDE9A, ANXA5, GCH1, FLT1, TPI1, LGALS7B, NDUFA12, TYMS, OPRD1, IARS1, SCNN1B, SLC25A29, FADS1, POLB, CYP17A1, PDE7B, SCN9A, CACNB4, PLD2, CALM3, GSTP1, NDUFA10, HPRT1, NTRK1, F9, RENBP, HGF, PCYT1A, SLC25A32, MAOB, CAT, NDUFS3, CP, PGF, GSTA5, ELANE, GSTK1, CALCR, OPRL1, B4GALT4, HTR1A, FPR1, LIG1, PLA2G6, SUCLG1, CARS1, SLC5A6, C8G, PAFAH1B1, RALA, BDKRB2, SMOX, SLC23A1, ACADSB, AMPD2, F2R, ACE, KCNJ11, RIDA, DHODH, GABRA6, SLC12A7, NEU1, CSF3R, SYT2, B4GALT3, PSMB2, ALDH3A1, ACSS1, NDUFB5, WEE1, ADSS2, CTSD, MDH1, PADI6, FABP6, IARS2, TOP1, HSP90B1, NDUFB9, SLC6A9, PIK3CG, VDR, ARL5B, TGFBR2, P2RY2, GCAT, CXCL12, ACAT2, PGR, HTR2A, P3H2, METAP2, ANPEP, DLG4, AGXT, OGFOD2, GPX4, FGG, BHMT, ALDH1A1, GLUL, COL13A1, PAICS, CSNK2A1, SLC6A3, SLC8A1, PRKACA, GPX2, CACNA1H, ASPA, MMP12, PRG2, ATP4A, XDH, MMP13, SHMT1, LSS, SPTLC2, BLVRA, ADRA1B, CANT1, ALDOA, OPRK1, LRAT, MTNR1A, MGST2, KCNJ5, GPX5, AARS2, LTA4H, SCN3A, L3HYPDH, PEBP1, NDUFB4, CYP2D6, ADRB2, GCLC, MTFMT, KCNJ6, ACTA1, ADH7, IL2, LTA, TPH1, KYAT1, CALY, GPI, AGXT2, HRH4, SUCLA2, CRYZ, FCER1A, GAD2, FGFR3, ME3, HRH3, CPT1A, GART, PHGDH, SERPINA6, HPSE, KCNQ1, TYMP, HBA1, MMP8, DARS1, COG8, TOP2A, RBP1, ERBB2, CA1, HTR4, GLUD2, SMPD3, KCNK1, MIF, RET, B3GAT1, F13A1, SLC25A2, SDHA, BAAT, AMY1C, PGGT1B, NDUFA6, CHRNB2, NDUFC1, RAP2A, KCNJ1, TUBA1B, DRD2, GLRX2, YARS2, CD44, CALM1, SCN10A, HDAC3, NDUFB3, BCAR1, GRIA3, PPARD, GFPT2, SEC14L4, PLCL1, THNSL1, PDXK, NT5E, FGFR4, SERPIND1, PAM, CD33, SLC12A4, RAF1, ATP4B, FGF2, PCYT1B, MTR, SERPINF2, NDUFV2, CROT, GSTT2, HDAC6, SGPL1, VCAM1, BHMT2, ODC1, CTSG, PAH, RDH12, KCNJ12, KCNK6, AVPR1B, HSD17B8, LARS2, GRM7, RBP2, SLC44A3, PAPSS1, CRH, ALB, EGFR, GRIK1, TNFSF13B, FGF9, MMACHC, CASP7, NR1I2, ABCG1, PDHB, ATP1A1, CALCA, GPR18, CA2, CYP19A1, FADS2, EPHX2, PSAP, PTGS1, RNASE1, MPO, CLCN2, LGALS3, SMPD4, DNPEP, PPIB, AMPD3, FCGR2B, AOC3, HNMT, YWHAZ, FLT4, CLEC3B, SIGMAR1, NDUFA9, TARS2, HPN, ZAP70, TLR7, PDYN, ADORA2B, SULT2B1, GPD1, PADI1, ALKBH2, SLC25A6, ADH5, NAGS, PDE5A, CNR2, XIAP, MAPK10, MSMO1, CACNA1F, SIRT5, GGCX, SLC25A13, SCLY, GRM8, VKORC1L1, DRD1, PROCR, INPP1, APAF1, CHRNA2, PLAU, GALE, GSTM3, TYRO3, KCNJ8, PDHA1, CD80, LPL, HTR2C, ORM1, DPYD, TPH2, PPBP, ICAM1, KCNJ3, LCMT2, SLC25A20, GAMT, IFNB1, PTPN4, CCL2, PPAT, GLRA3, PDE3B, IL6, SLC3A1, CAVIN2, FKBP3, SYK, NQO1, MSRA, TSHR, SLC13A3, APEX1, SRD5A2, IDH3B, TAS1R2, FGFR2, GLTP, VTN, IL2RA, PPIA, GSTT2B, DHFR, CYP27A1, LAMB1, MTHFD1, TOP1MT, GABRB2, PLPBP, SLC6A8, MAT2A, SCN2A, FCGR2A, HS3ST3A1, ATP5F1D, ACSS2, KAT2B, NDUFB10, KCNMA1, CTBP1, PTK2, HIBADH, ADRA2C, APRT, EEA1, TSPO, MC2R, CCND1, PLG, ST14, PTH, OPLAH, SLC1A2, PRKCA, PCBD1, FBP1, PYCR1, PUM1, TGFB1, GAPDHS, PDE10A, ADORA2A, B4GALT1, SLC6A5, MTHFR, MCM6, CASP1, PDGFRA, NPR1, MMP2, DDC, OXT, CASR, KIF11, COXFA4, CDK2, HTR1D, MAOA, PLD4, S100A11, MTNR1B, S100B, MGMT, HSD3B1, H6PD, GCSH, PLEKHA4, NGF, CACNA1A, NR3C2, CDK9, MAPK14, NFS1, HDAC9, GLYAT, GNAI1, PPIC, MCCC1, GABRR1, TPSAB1, HSD17B7, GHRHR, DHRS3, CYP3A4, FGB, FABP4, MMAA, NDUFS4, PLOD2, PKM, COXFA4L2, SGMS2, AGT, CHRNA7, GABRA5, MMP9, HSD17B4, CHRM5, SLC7A11, SOD1, ARAF, PYGL, SLC16A8, PPIH, GGH, PTK2B, TUBA4A, ACP3, FHIT, HSPA1B, MDH2, PRDX5, RB1, NUDT9, CDC42, ADSL, PCMT1, GMPR2, CDK7, PROC, TUBB, CASP3, DRD3, MCCC2, SERPINA5, CD22, ARG2, RLBP1, DGKG, UGDH, NNMT, TRPV1, DGKD, ALKBH3, FOLH1, PSMD2, LAMA3, GALNS, GSTO2, SCN8A, LDHC, LCMT1, MCFD2, RBP7, RDH11, UAP1, S100A6, NDUFS5, CYP2R1, HDAC1, NR3C1, CYP2C9, NADSYN1, GABRA3, GLDC, CACNG1, VARS1, RAC1, CSF1R, SDHB, ACY1, PNLIP, C1S, ATIC, BCHE, KIT, HDAC2, ACSL4, CHKB, CSAD, CD40, JUN, KIF1A, GPHN, SRR, FFAR1, SLC25A4, CSF2RB, SLC22A5, TBXAS1, PYCR2, MGST3, TBXA2R, CAD, GLS, ADRA1A, MCM7, SULT2A1, PLA2G2A, SLC44A4, QPRT, GSTT1, PRKAB2, PARS2, CARS2, MARS2, CACNA2D2, RHO, PLAT, PDE3A, GSTM1, ALOX15, SLC25A5, GSTO1, CTNS, SULT1B1, GPT, CRAT, PRMT1, MAT1A, CPB1, IFNGR2, FARS2, RARA, GSTM4, FOLR3, CTSF, SERPINA7, SCNN1G, DTYMK, PIPOX, PRKAB1, CGA, SLC32A1, F3, EGLN3, SDSL, GABRA1, HLCS, PON1, CFB, NPSR1, HRH1, SAT1, CSNK1G2, IFNAR1, CHRNA10, GPRC5A, PCCB, GSK3B, CALR, SLC44A2, CACNA1I, CAMK2A, CLK1, SLC16A3, ACVR1B, EGLN2, IGF1R, SLC22A11, HMGCR, SLC16A4, SOAT1, SLC19A3, TXNRD1, RND3, BCAT1, HMOX1, RNASE3, UGCG, BCAT2, AHCY, CD3E, SERPINC1, MSRB1, SLC6A7, BLVRB, COL3A1, NAGK, ARG1, PDAP1, PTGS2, THRB, NDST1, BACE1, GLO1, MBD2, HSD17B6, PRKCB, LTB, PPP2CA, NEU2, PLIN3, IL1B, ALDH3A2, DDR1, NSDHL, PDE4C, PSAT1, ARL5A, GLRA2, ISG20, SNRPA, ASIC2, HADH, PECR, DGKB, FARSB, TTPA, AQP1, HAGH, COPG1, ME1, DAPP1, ABCC4, PARP1, SLC18A2, SLC7A3, ALDH4A1, ACVR1, S100A1, SDC2, AGTR1, TRDMT1, ESR2, HDAC8, FCGR3B, IL12B, SLC25A10, DDX6, GPT2, SERPINB6, AARS1, VCP, GSTA3, FAAH, CREB1, TRPV3, TF, AZGP1, ALAD, GFUS, BST1, IAPP, EIF4E, GRIN2B, GCG, F10, CRP, SHBG, RARRES1, DUT, PRKCQ, BMP2, ATP2C1, CD2, CTH, MAPK12, HSD17B3, IVD, NDUFAB1, IMPA2, SLC1A6, AVPR2, GABRB1, NPR3, RYR1, SLC7A9, FXYD2, COMT, KARS1, TRAPPC3, SUCNR1, SCN1A, NNT, TGM4, HSPA5, PF4, SULT1E1, AKR1B1, AKT1, F2, CPT2, PRKAA1, WARS2, WAS, GSS, RXRB, IL5, PDE7A, AADAT, PLAUR, NCS1, EGF, TGM2, NDUFS6, GRM4, ITPKA, CD248, CD209, IMPA1, SLC13A1, BPI, GJA1, TAAR1, CKMT2, CCKBR, RDH5, ALAS2, PYGB, FGFR1, SCN4A, CHRM1, EDNRA, NDUFA1, KCNQ2, PKLR, AFG3L2, PDXDC1, DHRS11, GPX7, FDX1, PTGER2, CA4, IL1R1, PPP2CB, ART1, APOH, YES1, LCN2, MEFV, CCK, SMS, DECR1, CKMT1A, SLC16A1, GLRB, OXCT1, OAT, G6PD, CKM, GRIA2, PTDSS2, ARSA, TRPM8, IL2RG, NDUFA5, KCNN4, ABCG2, SPAM1, IL11RA, DARS2, ENPP1, HEXB, PROZ, TGM5, SLC2A1, SLC44A1, VKORC1, CRABP1, FECH, PLA2G4A, IDH3G, GMDS, DRD5, HSD3B2, SRD5A1, RAN, GMPR, FYN, CACNA1G, CACNB2, AIFM1, IFNG, CD55, DHCR7, PLOD1, GRM2, IMPDH2, SERPINB2, MMP3, POR, L3MBTL1, ABCB1, PLEKHA1, MAPKAPK2, COL2A1, TAC1, GP9, TXNDC12, CNR1, ANXA2, SLC36A1, PDE1B, VDAC3, LIPT1, SLC7A8, NDUFB7, CDA, SLC1A4, CCL20, NR5A1, SLC22A6, SLC6A14, LARS1, GLRA1, PLD1, FCGR1A, NT5C2, AURKA, PPCDC, TTR, CD86, ALDH18A1, TNFRSF1A, ARF1, F8, LTC4S, CALM2, ADA, CANX, PC, CXCR4, SCN11A, ITK, P4HB, ACCS, CASK, PDE4A, TPK1, B3GAT3, QDPR, ASL, MGST1, SPTLC3, GRB2, GLA, CES1, RDH8, NOS3, FABP5, FSHR, SRM, ALDH1A3, GAD1, NDUFA2, MTRR, HPD, ACVRL1, ACSL3, NDUFB2, DDAH1, NDUFV3, PDE4D, CBR1, TRIM13, ELOVL4, GHR, UQCRC1, PIK3R1, PITPNA, POMC, SLCO1B1, AMHR2, QPCT, CHRM3, SLC1A5, BCL2, IDH1, PTDSS1, TARS1, GABRB3, GABBR1, SAT2, SEC14L3, GLIPR2, DLD, C1QC, PYGM, A2M, AMY1A, LDLR, B4GALT2, SLCO2B1, HTATIP2, TH, ALDH6A1, PHOSPHO1, PCTP, P4HA2, MAT2B, SLC12A2, CACNA1B, IKBKB, FCER1G, GET3, SST, CACNA1D, SLC9A1, VDAC1, PADI2, SLC15A1, GRM3, CTSB, GCK, IGFBP7, TUBB4B, GRIK2, CDK8, PTGIR, PRSS1, MMP16, HMGCL, CDC25B, CTLA4, ALDH5A1, EARS2, CYB5A, SETD7, NGB, NDUFS2, PGLYRP3, PHYH, PPARG, RPS6KA5, GPX6, TCN2, PFKFB1, ALDH1A2, ACADM, ME2, CA12, PRSS3, SOD2, TYR, GRM5, ADRB3, MME, SHMT2, NCR1, CD46, ITGAL, CACNB3, EGLN1, APOE, CXCL10, PIM1, APCS, GRIN1, ROCK1, GCDH, BGLAP, RAMP2, CYP1B1, DCK, HDC, PCSK2, GSTA1, UCK2, CACNB1, BBOX1, TUBB3, ACAT1, MDM2, SLC6A2, NDUFB6, GALK1, GRIK4, CAPN1, SV2A, SNCA, SORD, CCL5, F11, YARS1, MS4A1, RAB9A, CLCNKA, MTHFD2, KCNH6, CTNNB1, ADCY7, HTR2B, TAT, GRIN2C, ATOX1, DPEP1, PISD, LHCGR, SEC14L2, CBS, KCNH2, GABBR2, LGALS7, HRAS, NR1H2, PSMB1, PDGFRB, ADORA3, NT5M, SDHC, NOS2, CHDH, ARF4, TNF, POLA2, RXRA, ATP8A1, KCNE1, F7, NQO2, RAMP3, NDUFB8, GLP1R
Column: supp_evt092_Table_S1-The_1362_druggable_protein_target_orthologues-20130528.xlsx-Table_S1-Table_S1_The_1362_druggable_protein_target_orthologues
Caption: Supplementary Data

Genes (1338): ALDH4A1, ADA, NR1H4, PTGS1, CHIT1, ITGAL, CTSG, FLT4, RTN4R, THBD, IGFBP7, SDHD, SPTLC2, GATB, GOT2, GAMT, OPRK1, PARS2, EIF4E, TPH1, AARS1, TYMP, NR3C1, GALK1, POMC, PRKAB2, CCL2, PTGER4, GOT1, MS4A2, GHR, TGM7, TUBB, GRM5, PCSK1, CACNA2D2, PLD2, PDE9A, SERPINB2, CACNA1A, SULT1B1, GMDS, ACY3, PDGFRB, NR5A1, SLC22A11, ICAM1, KCNJ8, PARP1, SLC6A2, HRH4, FGFR1, PAPSS1, CDO1, EGF, HTATIP2, CSNK2A1, CALM3, ARAF, SLC13A3, IDH3G, LIG1, SEC14L4, KRT8, PYGM, SLCO1B1, CTH, CACNA1B, BCAR1, APCS, PCYT1A, MAPK3, LAMA3, PAICS, FGF9, F2R, GABRA6, GRIK4, GSTA5, BACE1, PPIF, SLC5A7, NOS1, SUCNR1, SLC22A5, CHRNA10, PLOD3, PTGER3, NDUFA9, GRM8, ADH5, CALR, PDHB, BCHE, CHRM5, CASP1, ACSL1, AMY1C, KAT2B, KCNJ12, MMACHC, HDAC6, PRLR, B3GAT1, CTSF, ME3, KCNN4, SDHA, ADRA1D, SLC16A7, ACAT1, MMUT, DPP4, SRM, ASPA, SLC29A1, PADI2, PKLR, CHDH, MAPK14, HMOX2, ANPEP, ATP4B, OPLAH, ABCC1, FGFR2, NDUFA2, FABP5, HRH1, CREB1, PRDX2, ADRA1A, ACSS2, MAT2B, DGKD, MC2R, PFKFB1, FOLR3, GSTM4, GFUS, BST1, PPARA, FGG, ACE, GAPDHS, MAT2A, TUBB4B, EDNRB, SUCLG2, CDK15, HTR7, CYB5A, GABRA1, NAGLU, CDK5, MCCC1, TAS1R3, VKORC1L1, HSPA1A, ITGB2, SERPINA5, CD248, IL6R, GLYAT, ATIC, BHMT, MEFV, HPD, CTSL, AMPD1, HRAS, ART1, PUM1, CAVIN2, C1S, ME1, SLC23A1, RAB9A, NDUFB10, TNFRSF1A, SLC44A2, GART, PCCB, NDUFA6, SLC25A22, SIRT5, AMD1, AGXT2, PHYKPL, GARS1, CYSLTR2, HS3ST3A1, PITPNA, HBA1, L3MBTL1, MAPK12, RXRA, NARS1, ECI1, ANXA5, HSPA5, SOD1, TYRO3, KCNQ2, PPIH, HBA2, IMPA2, TNFSF13B, NDUFA8, GNMT, MAPK10, HSD17B1, IL12B, CHD1, GABRB3, DGKA, KCNMB2, TAS1R2, ABCB1, ADRB3, SNCA, B3GAT3, PSAP, IFNG, DHRS3, MSRA, COG8, TRAPPC3, TPK1, ATP8A1, SERPINB6, MTNR1A, DRD3, KCNJ11, CYP19A1, DRD2, HPGDS, FOLH1, HSD17B3, FADS1, HLCS, PLA2G4A, GABRB1, CD209, OTC, CYP2A7, PLAT, GPX8, SGMS2, ANXA2, TSPO, MAT1A, ACSS1, SYK, GLUD1, PRKCB, HSPA1B, SYTL4, GABRA3, GRIK2, SEC14L2, ACVR1, DDAH1, PCBD1, IL1B, RXRB, CDK7, CCL20, GC, PDE4B, HMGCR, NDUFS7, LGALS3, CRAT, FCER1A, ALDH18A1, BBOX1, EGLN3, SLC8A1, PGR, SMOX, GLTP, ADORA2B, RAMP3, TRPV3, GCAT, NDUFA12, TARS1, AGTR1, AMPD2, CACNB1, LMAN1, PROCR, MAPK1, TOP1MT, HMGCL, PLEKHA4, SLC25A29, ATP2C1, CXCR4, PLIN3, COPG1, GSTM1, CCN3, ARSA, PDE4C, SULT2B1, EDNRA, CAPN1, KYAT3, FXYD2, GPR18, CEPT1, DUT, TTR, FECH, GLP1R, FDPS, CCND1, CKMT2, RB1, PSMB2, HTR2A, TPH2, LDHC, TRPV1, LTF, SLC25A18, RND3, CSF3R, PRKCA, CNR2, ACE2, PDE7A, MDH1, CALM2, S100A1, CLCN2, PCSK2, TMLHE, P4HB, PRKACA, SAR1B, NDUFB7, SLC1A4, NDUFAB1, F8, ALDH5A1, KCNMA1, BMP2, ARG2, S100A6, CMA1, UGDH, PPIA, ATOX1, GCH1, POLB, PRMT1, KCNJ5, LAMB1, CD2, NME2, GCK, ALAS2, ABL1, NDUFB5, IFNGR1, TTPA, LIAS, POLA2, POR, VDAC1, TAAR1, CRYZ, PPAT, PLA2G6, NDUFB2, HPN, PPIC, AMY2A, VAMP1, CYP17A1, IMPA1, GPX5, IL2, NDUFS4, DRD5, CA4, GMPR2, ATP1A1, TAC1, DECR1, ORM1, SCN4A, C8G, PCYT1B, CDK6, SLC2A1, FGF2, FOLR2, POLA1, HDAC1, ACADS, NAE1, PLD4, QPRT, ADORA2A, DHPS, TGM2, SMPD3, GABBR1, PLG, PYGL, MBD2, OGFOD2, AGXT, DGKB, PLPBP, FAAH, MCCC2, TGFB1, SULT1E1, ALDH1A2, SLC12A4, TPI1, GRIA2, PDE2A, CCKBR, F13A1, SMS, PSMD2, CD80, SPTLC1, IDH3A, AGT, KYNU, SHMT1, KIF11, GSTA1, ADCY1, CPB1, GMPR, ALB, PSAT1, F3, KCNA1, PLA2G10, ALOX15, PSMB1, HSD11B2, OGFOD1, SIGMAR1, CYTH2, GLRX2, SLC25A10, TARS2, PTGER2, GNAI1, MTNR1B, C1QC, TCN2, TSHR, TLR2, AQP1, A2M, NT5C2, NFS1, PPIB, ADAM33, LTB, PPBP, PDE5A, HAGH, HRH3, CNR1, PF4, RAP1GAP, PFN2, IMPDH1, QPCT, PRNP, GSTM3, HSD17B11, RARRES1, S100B, CHRM3, NMNAT3, ITPKA, CYP3A4, P4HA2, CANX, IVD, GSTP1, ISG20, LTC4S, ADORA1, ESRRG, NMNAT1, NPR3, PNLIP, VCAM1, LRAT, ASIC2, GSTT2B, CDC42, GRB2, SCNN1A, IFNGR2, CANT1, PLAUR, KNG1, CCK, CACNA1I, GRIN1, VAMP2, PCK1, ERI1, TYMS, LSS, ARF4, ESD, F7, APAF1, ACP3, SST, RFK, SLC44A3, PKM, IL5, RNASE1, CASR, ARL5A, SLC25A13, P3H1, GLDC, DTYMK, IL1R1, SLC44A4, PIK3CG, CFTR, CALCA, BTK, NDUFS2, HDAC3, TOP1, ACVR1B, SLC6A9, TMIGD3, PAM, F11, ADSS2, MMP25, ESR1, IFNAR1, NQO1, RARA, HSD17B10, EGLN1, CD40LG, RIDA, GABRB2, FHIT, CYP1B1, SPAM1, DCPS, MARS1, HTR1D, NEU1, SCN8A, APEX1, LDLR, AZGP1, HSPA8, AHCY, SLC25A15, DCK, SPR, MPO, ACAT2, GRM7, RHOA, SLC13A1, GSTA2, FGA, HIF1AN, L3HYPDH, SLC25A2, PTK2, HTR2C, MTR, FCGR2A, CLEC3B, GAD2, NPR1, TNFRSF1B, IL1R2, BPI, DPEP1, CD40, DARS2, HADH, RHO, DRD1, NRP1, CRABP2, TOP2A, AADAT, IL2RG, VCP, RDH5, TNF, DDX6, NDUFA5, RXRG, ACCS, CAT, SLC6A4, CHRNA7, HRH2, P3H3, SARS1, BCL2, CA2, GABBR2, MMP2, FGF4, PIK3R1, GAD1, CES1, SLC1A5, LRP1, QDPR, TXNRD1, NGB, SUCLG1, PPP2CA, MTRR, APOH, CARS2, RAB11A, PCMT1, CHRNA2, HDAC9, NNT, TGM5, PROC, PGF, FYN, FSHR, RDH11, RETSAT, XRCC4, PPP2CB, IDH1, MGST1, ACY1, GRIK1, SCLY, CD46, YARS1, DOT1L, ANTXR2, CSK, HSD17B6, RAC1, FARSA, RDH12, P2RY2, PRKAA1, PTGIR, SLC12A2, DARS1, CHAT, SLC25A32, TH, SLC7A3, PARK7, IGF1R, NEIL1, PYCR3, AURKA, REG1A, MSRB1, MTFMT, PDE4A, FFAR1, NDUFB9, GPT, HSP90B1, PHGDH, SAT2, ROCK1, COXFA4, ALDH3A2, SCNN1B, ALDH3A1, DPYD, TRIM13, AKR1B1, NUDT9, LGSN, SLC25A4, UQCRC1, BDKRB2, FABP7, IARS2, AFG3L2, CACNA1G, CAMK2A, TFPI, PDGFRA, GRIA3, GSS, PTGDR, PECR, S100A11, SERPINF2, PHOSPHO1, CSAD, DNMT1, NDUFS3, CGA, ALK, NT5E, CAST, SLC36A1, SCN10A, TACR1, FDX1, AMPD3, ACVRL1, VKORC1, PTGS2, PHYH, IL2RA, PPARG, SERPINE1, RYR1, SLC22A6, ASNS, F10, DLD, LGALS7B, IAPP, CAD, SELE, CACNA1D, SLC7A9, ADH7, KYAT1, IL11RA, NDUFC2, FABP4, ME2, AOC1, GSTK1, OPRD1, SLC6A8, PRG2, GALE, C5, ADH1B, KIF1A, MMP8, STAT1, NDUFB8, ATP5F1D, SLC5A6, HPRT1, CHRNB2, ABCG1, FARSB, PGLYRP3, HAL, MET, AVPR1B, PLOD1, PEBP1, BDH1, GSTO1, PRSS1, HEXB, ALDH2, BCAT1, GRM4, RAP2A, PLA2G2A, CYP4A11, SLC18A2, JUN, FKBP3, SLC7A4, CRABP1, CASP7, AKT1, CYP2C8, SRC, UCK2, SERPINA6, COL6A1, NAGK, QARS1, MTTP, MTAP, ALKBH3, AZIN2, PTDSS1, SERPINC1, DDR1, NR3C2, NQO2, ACSL3, PC, NDUFB6, GLIPR2, GRIN2A, CTLA4, FTCD, CSF2RB, S100A13, MIF, SLC1A6, KCNH6, SLC12A5, GRM1, HDAC8, GLUD2, MGMT, TPO, CALM1, CACNB2, ANXA3, PTGIS, CD55, HPSE, GADL1, PDE3B, CYB5R3, FARS2, LPL, HPGD, MTHFR, P3H2, KCNK6, GRIN2C, H6PD, HMOX1, ALDOA, RENBP, ARF1, NAGS, TUBA4A, PREP, CDK9, SLC16A8, RBP1, PDE4D, HTR3A, CDC25B, CASP3, CDK1, CP, VARS1, CHRNA9, HGF, ALDH1A3, SLC32A1, TUBA3C, ALOX5, SUCLA2, GLRA3, SAT1, CD3E, AOC3, GLA, PRDX5, DAPP1, GCGR, CALY, IFNB1, ERGIC2, VDAC3, P4HTM, RBP4, B4GALT4, AVPR2, MAP2K1, GABRA5, ALPG, PLOD2, PDXDC1, GFPT2, ADSL, SDHC, ALDH6A1, YWHAZ, SLC16A1, CDK4, OXT, TREM1, ZAP70, GLS, FLT1, ESR2, UAP1, NNMT, MAOB, PDHA1, FADS2, CD22, LTA4H, SLC7A8, PLCL1, RLBP1, SRD5A1, CYGB, RBP7, GLRA2, NPR2, TLR7, DDAH2, PADI1, GCLC, NDUFV2, PROZ, TGM3, GSTT2, PGGT1B, ALDH7A1, NSDHL, FCGR3A, ANXA1, GRM3, CACNB3, IMPDH2, FPR1, SLC1A3, RDH8, ARG1, WEE1, TBXA2R, ST14, PANK1, MAP2K7, CKMT1A, SCN1A, PDE7B, PON1, ELANE, ALDH1A1, CBR1, NFKB1, CCKAR, IGFBP3, CHRM1, ACTA1, GGCX, NCR1, WARS2, INPP1, GLRA1, YES1, ELOVL4, CTNS, PYCR1, FTH1, MMP16, PNP, GRID1, NDUFV1, PYCR2, OXTR, TNNC1, MAPKAPK2, REN, ENPP1, YARS2, B4GALT2, FBP1, KCNQ1, BLVRA, KCNH2, NADSYN1, NDUFB4, CYP2R1, OPRL1, ALAD, GLO1, CYP2D6, PTH, CYSLTR1, SLC46A1, MGST3, EPHX2, HADHA, COL2A1, PAFAH1B1, LHCGR, SLC6A3, CSNK1G2, G6PD, MCM7, HTR2B, SPTLC3, XIAP, DHFR, SMPD4, FGFR3, CDA, CDK2, HARS1, IARS1, CD86, NDUFB3, LRP2, NOS2, CTSD, CPT2, OAT, UBE2K, MCM6, GATM, GCG, CTNNB1, CD44, AIFM1, SETD7, THRB, IDH3B, GPX4, NDUFS5, NARS2, IDO1, HSD17B8, KIT, RAF1, ARF6, GABRR1, CA1, FCGR1A, PADI3, IKBKB, COXFA4L2, CYP27A1, NOS3, OAZ1, NR1H2, HSD3B1, CSF1R, SLC25A6, HIBADH, DDC, SLC16A3, CASK, RAMP2, SGPL1, PTH1R, DNPEP, SULT2A1, MS4A1, PDE1B, NTRK1, DHCR7, FGB, VTN, GPX6, P2RY12, PPARD, CAMLG, KCNK1, SLCO2B1, LGALS7, TGM1, DHODH, BCAT2, GMPS, LCN2, PTDSS2, SHMT2, HTR1A, AMBP, NR0B1, SLC7A11, THRA, TYR, TBCA, SRR, NDUFV3, KCNJ3, AARS2, SPARC, WAS, NGF, PDXK, ADH1A, SV2A, EEA1, B4GALT1, ADRB2, MMP13, HTR1F, ATP4A, GJA1, FABP6, SERPIND1, B4GALT3, LCMT1, ITGB4, PLEKHA1, PRKAB1, COL3A1, ALKBH2, PIPOX, UGCG, ADCY7, SHBG, DGKG, NDUFS1, WARS1, GALNS, SYT2, GLRX, TRPM8, SLC7A1, LIPT1, CXCL10, BAAT, MSMO1, ITGA2B, KCNE1, F9, EARS2, SDSL, RET, CA12, CRH, MCFD2, CTSB, CFB, GPRC5A, AMY1B, SLC1A1, BGLAP, LCMT2, ABCG2, CXCL12, HNMT, SLC12A7, ITK, GPX2, JAK2, CDIPT, SLC19A3, SLC3A1, LDHB, AMY1A, GCSH, CACNA1H, GLUL, NPSR1, SDC2, SNAP25, GP9, CROT, COL13A1, NDUFS8, PLAU, COMT, AVPR1A, SLC25A20, CTBP1, RNASE3, GPD1, ADRA2C, SLC6A7, GPI, PYGB, GHRHR, PCTP, ODC1, HSD3B2, HSD17B7, MTHFD2, SLC44A1, HDC, HTR4, RALA, TAT, GLP2R, BLVRB, MAOA, SEC14L3, GPT2, AMHR2, HCK, F2, PDYN, RDH13, PAH, PDAP1, APOA2, NR1I2, BHMT2, PSMD1, NCS1, GPX7, MDM2, GRM2, RARG, VDR, TUBA1B, SOAT1, KCNJ1, ADRA1B, NDUFA10, CBS, CHKB, SCN9A, LTA, CPT1A, CALCR, CLK1, DLG4, SLC1A2, PDE10A, SNRPA, SLC25A5, SERPINA7, OXCT1, KCNJ6, CKM, TGM4, SDHB, CARS1, PIM1, LGALS2, KIF5B, CD33, LARS2, EGFR, GCDH, MGST2, SLC16A4, PTPN4, PPCDC, GET3, GCLM, HSD17B4, UROD, FCGR2B, NDUFC1, HDAC2, FGFR4, RAN, MMAA, CACNG1, PTK2B, CYP2C9, CRP, PPP5C, RBP2, IL6, SCNN1G, FCER1G, NEU2, ARL5B, APRT, TGFBR2, PTPN1, CHRNA4, CARTPT, SLC6A5, PPP1CC, TPSAB1, ACSL4, LARS1, METAP2, ABCC8, MTHFD1, LDHA, GNRHR, PISD, GGH, MMP3, APOE, SLC9A1, ABCC3, ERBB2, FCGR3B, PRKCQ, CACNA1F, GSTA3, DDX39B, SLC15A1, XDH, PRSS3, MDH2, PDE3A, GLRB, CACNB4, PLD1, THNSL1, FGF1, CTPS1, KARS1, TF, ACADSB, HTR1B, CDK8, CLCNKA, AXIN1, KLK6, NDUFA1, ACADM, GPHN, NDUFS6, SERPINA1, FKBP4, TXNDC12, SCN11A, SORD, SCN3A, SCN2A, TRDMT1, HYAL2, TBXAS1, GSTO2, ABCC4, NDST1, CKB, RPS6KA5, ASL, MME, MMP9, GSK3B, CTSS, NT5M
Column: supp_evt092_Table_S1-The_1362_druggable_protein_target_orthologues-20130528.xlsx-Table_S1-Unnamed_2
Caption: Supplementary Data

Paper: PMC3730344
